Source: Rummagene, which extracts columns of genes from supplementary tables. Genes are given as human symbols even where the study used another organism, and not in the table's order.

Genes (7): HSPA1A, IL1A, IL6, MAP2K1, MAPK14, MAPK8, PTGS2
Column: oncotarget-08-20679-s006.xlsx-Sheet1-Unnamed_2
Caption: significantly enriched hallmarks by risk-associated genes expressed in tumor tissue were IA and SSGS (**Supplementary Table S5**)

Paper: PMC5400536
